Gene lists read by software from the paper's tables and supplementary files (Rummagene). Names were converted to human gene symbols, whatever the organism studied; row order is not kept.

Genes (14): DIS3L2 GNAS IGF2R JPH3 KBTBD6 KCNQ1 NNAT NOB1 PGM2L1 SGIP1 TACC2 THRB ZNF709 ZNF791
Column: zr-41-6-721.nxml--Gene_symbol
Caption: genes and nine maternally expressed imprinted sites (covering five genes) were detected (Figure 1A; **Table 1**)  Details on 16 imprinted genes detected in pigsMouseKCNQ1IGF2RNNATGNASKBTBD6ZNF791NOB1ZNF709PGM2L1JPH3DIS3L2THRBTACC2SGIP1

Paper: PMC7671905
